Paper: PMC6110784
Source: Rummagene, which extracts columns of genes from supplementary tables. Genes are given as human symbols even where the study used another organism, and not in the table's order.

Column: 41598_2018_Article_31172.nxml--Symbol
Caption: had a predictable activation state and that were either growth factors or cytokines (Table **2**)  Master regulators of differentially expressed genesGrowth factors predicted to be activeWISP2NOGEDN2Cytokines predicted to be activeIL1RNIL37SPRED2Growth factors predicted to be inhibitedBDNFNRG1CLEC11AVEGFAIGF1TGFB1EGFGRPJAG1FGF1Cytokines predicted to be inhibitedIL2OSMCCL5TNFTNFSF13BCXCL12TRIP6VAV3IL5IL20
Genes (20): FOSL1, THBS2, LIF, PLA2G2A, STMN2, CCN6, CXCL12, CHST11, COL11A2, CLDN1, CHAD, RTN1, MAP1B, SERPINA3, CD24, ISL1, PRSS33, IGF1, PRPH, ZNF385B

Column: 41598_2018_Article_31172.nxml--Master_Regulator
Genes (26): TRIP6, NOG, IL5, NRG1, SPRED2, IL37, GRP, IGF1, IL20, EGF, VEGFA, CCN5, BDNF, FGF1, VAV3, CXCL12, JAG1, TNFSF13B, TGFB1, IL2, IL1RN, EDN2, CLEC11A, OSM, CCL5, TNF
